Source: Rummagene, which extracts columns of genes from supplementary tables. Genes are given as human symbols even where the study used another organism, and not in the table's order.

Genes (10): ARC, CLMP, PLXNC1, HECTD2, ARPP21, EGR1, CORO1A, ARHGAP20, AHI1, SNX25
Column: 41598_2022_Article_14077.nxml--Gene

Paper: PMC9203566
